Paper: PMC9160602 (part 1 of 2)
Gene lists read by software from the paper's tables and supplementary files (Rummagene). Names were converted to human gene symbols, whatever the organism studied; row order is not kept.

Column: Table_1.xlsx-S3_CH-Target
Caption: miRNAs were converted to their human homologs for gene set enrichment and targeting analysis (**Supplementary Table S1**)  Click here for additional data file
Genes (1648): RRN3, MMD, SERTAD4, ETNK1, PDGFA, PPTC7, TRIM37, HOXA10, GIGYF1, IGF2R, GNG2, ZFHX3, CNOT6, DDX3X, CARD10, ISOC1, WNT7A, TGOLN2, NF2, TOR1B, MAFK, LARP4B, G2E3, HSPB8, USP7, NFYA, NOG, HSPA1B, BAZ2A, HAUS6, MAP4, EGR2, PAPOLG, SLC11A2, NIN, SLTM, BIRC6, FMNL2, CLTC, PPP1CC, PREPL, DSG2, PIM1, SMC4, ADAM10, BRD10, UNK, WDR82, GAN, KIAA1143, STK38L, FBN1, SUGT1, GPAM, RESF1, RFX2, SCARB2, YTHDC1, GATAD2A, FANCM, TEP1, TMEM87A, PRKAR1A, ALG3, HYCC2, PLK4, LAMTOR5, ATXN10, SOX4, VLDLR, CCDC15, ITGA3, CBX3, PLEKHA3, IRF1, DAAM1, IER3, TYW3, HIPK1, CBX5, RMI1, MIS12, TGFBR2, PARP16, EIF4E, ARL4C, GALNT2, UBE2A, TRIM23, RAMAC, ARHGAP32, AP1S3, MKLN1, CAMK4, SLC1A5, CEMIP2, SESN2, PTPRE, AKAP9, ENTPD4, PLPP3, ANLN, CNTNAP3, CA12, LONRF2, KIF3A, SMC2, ZDHHC4, METAP2, DIMT1, USP1, RASA1, FADS3, MYO5A, RYBP, DCAF7, QSOX1, SEPTIN7, CDKN2A, PDHX, ZNF711, PCDH10, BACH1, ACSL4, TANC2, FAM120AOS, GCC1, XPOT, EFNB2, APC, ZFP36L2, TIMP3, RALGAPB, RAB8A, TPR, AGPAT5, SYT11, ANKHD1-EIF4EBP3, UBQLN1, PIM3, MARS1, PTBP3, RAB11FIP2, HMMR, TAF9, RAB15, PTP4A1, ERI3, PRKDC, NTN4, ANP32E, TNKS2, SINHCAF, LUC7L3, ITPRIPL2, CDKN3, PRKAA1, PABPC4, B4GALT1, CHST4, MYC, RAB1A, MBTPS2, TUBB, FAM91A1, REXO5, ZNF449, ZNF85, ZNF260, EMB, NAV1, ORC1, CENPK, SLC25A38, SUMO3, TIMM17A, SPRYD4, SFXN1, PTPN14, GAB1, EEF2, CA8, FEM1C, SLC39A8, PFN2, FAM174A, ATL2, NCF2, PANK1, CHAMP1, HNRNPF, TADA2B, XPO6, FRS2, CYREN, POGLUT3, SCAP, FIRRM, DYNC1LI2, XK, MCL1, RDH11, EIF4G2, PODXL, GNG12, ACADSB, CKS2, NCOA3, MT-ND5, SETX, DPP8, TRIM2, CLASP1, NSMCE3, SMIM13, FOS, VAV3, PRICKLE2, DCAF8, CGGBP1, CUX1, PDE4D, SNX13, DDX17, DAG1, RPRD1B, STEEP1, GPR180, CPNE8, ZNF264, DNAJB9, DENND5A, ITGB8, MLEC, PSPH, FAR1, CAPNS1, LRRC4C, ASAP1, ZMAT3, SLC39A14, DIXDC1, PHF19, CTNNBIP1, VTI1B, MTAP, NOVA1, KIF5B, UBN2, SLFN11, LRRC1, NUS1, ACTB, MAPK1, RHOA, MARK1, NEIL3, MFAP4, WAPL, GPR137B, KPNA1, AAGAB, ACTN4, JUNB, RASSF8, ELOVL7, NHLRC2, NAB1, RAD51, RBM12, RBM12B, DDHD2, SKIL, SERINC3, MCCC2, ENPP4, UBE2Q1, CAB39, ARL5B, CPA4, SOWAHC, BUB1B, TNPO1, OXCT1, RSPRY1, CHAC1, ZC3H12C, BTG2, COPB2, RAB23, NECAB1, VHL, CMPK1, CYP1B1, MIPOL1, HELZ, CYCS, KIF2C, EIF3B, UBASH3B, HSPE1-MOB4, CPEB2, NEMP1, EID1, TNFAIP2, RACGAP1, LMO4, POLR3K, RAB22A, CPSF6, THOC2, ARHGAP18, THEM4, RNF213, KDM1B, SYNCRIP, COMT, ENTPD7, HEATR5A, ZC3H6, BLTP2, TMTC4, MESD, ZNF780A, TM9SF3, GTF3C4, PLPP6, VAT1, RAI1, HYCC1, FHDC1, ARHGAP12, BMP2K, SPRY4, FJX1, NXT2, MPP2, SP3, ANK3, TNRC6C, STC2, SLC35G1, ANK2, CLIP1, ITPRID2, CD2AP, USP14, CREBL2, MT-ND4, PDE7A, NARS1, FAM199X, BAG4, MACF1, GCC2, SURF4, TOMM22, VAPA, MACIR, MAST4, AVPI1, KHDC4, EMC7, ACSL3, TUBA1C, NDST1, SRSF4, PRC1, ARL2BP, MAK16, OSGIN2, VEZT, UFL1, UBE3C, CPEB4, ASPH, ATP5MC3, PAQR6, BTRC, TMEM168, KPNA3, SLC37A3, ZNRF3, SH3BP4, IGF1R, FHL1, POLR3D, PIAS2, KLHDC10, DYSF, CDK1, PAFAH1B1, YWHAG, RNF111, YWHAQ, CNOT1, POU2F1, SLC23A2, MAD2L1, TCFL5, RAC1, AREL1, PPP1R2, SLC7A5, DPP9, MRFAP1, JAK2, AMMECR1L, EIF2S3, SPCS3, VPS50, TRIM44, UHMK1, LRIG1, BRWD1, ZNRF2, SCAI, CXCL2, BMAL2, TBL1XR1, YKT6, IFITM3, FBXL3, FLT1, ADRB1, PLOD1, CAMSAP1, MGAT4A, BRCA2, DDI2, RNMT, EN2, BDP1, SEPTIN11, DIPK2A, BNIP2, SPATA2, PHACTR2, TMF1, TMEM126B, KCTD12, BTAF1, MARCKS, CADM1, SEPTIN8, HYLS1, ADNP, LPGAT1, KIF24, NAA30, OSMR, KMT2C, S100A10, PISD, NCSTN, SLC26A2, KIF5C, SNTB2, TRHDE, PNMA1, FKBP8, CDK17, CD180, PCDH7, AUP1, MAPK8, CSDE1, SLC39A6, UNG, RFWD3, UCHL3, RSBN1, CCDC86, PXDN, ZNF367, AGO2, LIFR, RICTOR, SCYL2, ORAI2, ARCN1, PRELID3B, DICER1, IDS, RPAP3, CEBPG, ADSS2, SMARCA1, USP22, HDHD5, EPB41L4B, ARF1, ATAD5, ZBTB14, LIN7C, MRPL50, PRAF2, NFKBIL1, ZNF827, UBAP1, SPTLC2, SLC7A6, LYSET, RBM27, ENC1, AGFG1, ZCCHC14, USP34, EIF5B, MAP3K9, PAPPA, GOLGA7, PERP, PTPN4, ADD2, VOPP1, PPM1A, ZBTB7A, H2AZ1, FZD4, DBF4B, CCNC, SEL1L, MAP2K1, DENR, KLF6, RAB30, MYLIP, CEP128, DCLRE1B, GRPEL2, TPI1, TVP23B, ACLY, RBL2, MAP3K7, CTDSP2, GFRA1, EIF5, PIP4K2B, PSAP, KCNG3, RAD23B, NOTCH4, RGMB, CHML, CBX4, OTUD3, MT1X, ATXN7L3B, PRDM4, SFN, ARID2, HBP1, MBNL1, VCL, PCDH9, RBM15B, NRIP1, KBTBD2, TMEM181, SACK1D, GNB1, EHBP1, TMTC3, SRP19, GAS2L3, DLGAP4, TCTN1, DDX24, ELAVL2, RHOB, AP3S1, CSNK1G3, NID1, UBE2N, ABT1, SFT2D2, SETD7, TBC1D9B, REPIN1, ZBTB33, TOMM6, NOL9, NMI, NFATC3, KIF18A, PPP3R1, STIL, GNA13, KHNYN, MTHFD2, FZD6, AEN, ELOB, KIF20A, GARS1, MTMR4, CREBRF, BCL2L11, RIMOC1, BCL2, RAN, MTSS2, PTBP1, MBNL2, SEPTIN10, TNRC6A, ZNF652, HMGB2, CEP55, DDX6, MEX3B, FEN1, SMAD2, RAB11FIP1, PURA, CMIP, TSPAN3, RGS7BP, SEC23A, TBL1X, SLC38A2, YLPM1, HSP90B1, REV3L, TSPAN13, HMGN1, CBX6, RTN4, CUZD1, ABCC3, GAS1, SREBF2, DGCR2, PDS5B, MEGF9, HMGCR, ATOSA, XIAP, REEP1, GPR137C, DCTD, DLC1, MAP1LC3B, NSD3, KCNJ6, MTSS1, RBM22, WARS1, HTT, IRF2BP2, CCNE1, GNAQ, PIP4P2, SLC25A3, BMI1, POLR2A, CKAP2, DEPDC1, ANKRD17, APH1A, CKAP2L, GPR63, DYRK1A, ZNF460, MAN1A2, MBD6, RIPK4, CYP24A1, CHP1, CLIP4, GSK3A, OSBPL8, ATP1B1, ATP6V1A, CEP350, UBR3, ABI2, PTS, KATNAL1, ZFYVE21, CDC14B, FGF2, ZBTB1, ASH1L, MRPL44, AMMECR1, RAP2B, PRRC2C, ZFHX4, HSPD1, FBXW7, ZDHHC2, NAA20, CFL2, POMP, ZBTB21, FAM217B, ERLIN2, CDC7, UBR4, AGO1, TMEM200A, RANBP3, PSMC6, H2AZ2, SSX2IP, BRD3, ZNF207, HDGF, TET3, STX16, CELF2, REL, ALCAM, ZBTB5, TMED7, HIPK2, TMBIM6, HINT3, PCGF5, NDC1, UBL3, MTPN, SMARCD1, HSP90AB1, THBS1, ARF3, KNL1, EXOC5, SENP5, RNASEL, EMP1, NKAP, MKI67, DHTKD1, ERCC6L, ADORA2B, TP53INP1, CPEB3, TSC22D2, TAOK1, KPNA5, MTDH, TAF13, TCF19, SP1, SEC62, MOB4, PALS1, SDE2, IKZF4, ATP10D, ERO1A, RAB27B, CD44, RFX3, SLC35F5, SEPTIN9, CDC50A, DLGAP5, DDX1, MAP3K2, PSME4, FANCI, RPS6KA5, GLI1, CHD4, RAB3B, GPATCH8, LMAN1, BIRC3, HSPA4L, TMX3, NSF, CTPS2, CCDC18, CSNK1A1, SLC9A1, ADGRG6, UTP25, DUSP1, KIF15, ZFYVE28, ACP2, SAMD8, SGO2, TXNIP, MSI2, PRR11, GABRA1, IRGQ, TGIF2, FBLN5, STXBP4, OSCP1, SPIRE1, CDK8, KLF3, AZIN1, RPRD1A, COPS2, ABCC5, BRCA1, COPS7A, IPO7, ZFX, EPC1, EDN1, PDZD8, PAK2, CAAP1, ECT2, MATR3, EME1, CIRBP, ZNHIT3, ZNF12, CAND1, STYX, STARD13, HUWE1, PCYT2, AMD1, AFF4, CD55, RREB1, NONO, PRSS23, MAPK6, PICALM, MELTF, TMEM165, IDH3A, ATXN1L, CTDSPL, ZNF346, CHPT1, DENND5B, DIPK1B, IFNGR2, CAV1, CENPF, MFNG, CLSTN1, BYSL, SKA1, BUB3, CUL4B, ARGLU1, SLC22A1, FLRT3, ZNF326, AGGF1, GRB10, ARHGAP5, LRRTM2, NFIB, CCNG1, LONP1, MAVS, ZFP91, SMARCA2, SETD5, HASPIN, LCOR, TXN2, CCT4, MRFAP1L1, PTPA, KIFAP3, SEPTIN2, PLAGL2, LATS1, BCLAF3, SLC38A1, APOOL, PCDH1, PIAS1, GFOD1, ITPR1, EIF4A1, PEG10, YWHAZ, ATP13A3, WEE1, SON, DENND6A, IQGAP1, INSL4, HIF1A, RBM25, CHSY1, IMPA1, SLC44A1, SDC4, BLTP3A, TGIF1, ZEB1, CDK5R1, VPS13C, RANBP2, RARS1, TOR1AIP1, ATRX, ENAH, PIF1, CHD7, SFR1, ETF1, SMIM15, CENPA, PPP1R11, SLCO3A1, KCNC4, LRRFIP2, ZNF384, NCBP1, CACUL1, EIF3J, OPA1, LTBP3, VAMP3, INIP, PIP4K2A, AGO4, APPL1, ARID1A, PLEKHF2, ELOVL1, PDIA6, FBXW11, FNIP1, AKR1A1, CYP51A1, ACTR2, GLS, ARHGEF11, ADNP2, ZIC5, RPS6KB1, PRDM1, PDLIM5, PBX3, WDR36, GTPBP1, TAGLN, TBPL1, EDRF1, TUSC2, GRSF1, HEXIM1, ZNF341, GJA1, ELK3, BZW1, EXO1, PHF12, TGFBR3, CELF1, AASDHPPT, DNAJA1, NEGR1, CDCA4, KMT2E, KIFC1, SLC30A1, DNAJA4, CD46, ANXA7, ABHD17C, DMD, COL12A1, SSR1, KIF13A, WTAP, VCPIP1, CCNT1, ATP5F1A, ZNF146, CD81, RNF216, GREM1, POLR1C, SOCS6, NRXN1, METTL9, WT1, SLC19A2, INA, SACM1L, BAZ1A, NEK1, PDP1, REEP5, SOD1, CDKN1A, CHST12, FASN, SLC39A1, PDE2A, XRCC5, UBE2D1, STAG1, ZSCAN22, NR2F6, HELLS, PTBP2, MET, PUM1, CLIP2, C18orf54, SEMA3C, PPP4R1, C5orf24, INO80D, IREB2, S100P, E2F3, WNT10A, BBOF1, SAT1, TMED5, RORA, LY6E, GULP1, NEK7, PABPN1, TNFAIP1, MLLT10, NUAK1, TUBB2A, OGFRL1, UBE2D3, SLC25A51, PUS7L, ZC3H11A, RANGAP1, HAPSTR1, COPS7B, RPL3, YIPF5, HNRNPA2B1, PHF3, N4BP1, YWHAB, TRIB1, ARRDC4, POLR1E, CCNT2, NETO2, TMEM39B, ZBTB10, USP9X, CCNF, PPM1K, NRP1, IL15, NIPA2, COQ2, EIF4A2, DCBLD2, FRMD6, PRRC1, LONRF3, LRIF1, TICRR, MRTFB, BLM, ZNF507, EEIG1, MRPL3, RAB5A, SLC30A7, ZNF678, CDC25A, TJP1, SH2B3, SRSF1, AFAP1L1, AKAP11, SLC7A1, SLC30A5, NOTCH2, NUFIP2, CCNJ, YAP1, HJURP, TMEM178B, DCUN1D5, ASCC3, ERMP1, CACNB2, CCND2, QSER1, DDX39B, TTC3, TTYH3, LMNB1, ETS1, ZSWIM6, DVL1, SHOC2, ZMYM1, NCKAP1, MDM2, TBC1D12, SPARC, TNFRSF21, NF1, NUCKS1, ZEB2, ZCCHC2, LYSMD3, SIKE1, GPRC5A, FNDC3A, PRIMPOL, TRMT9B, ATP2B1, SF3B3, SOX6, ODC1, CLDND1, BCL2L13, DCP1A, PPM1D, GPR27, PMP22, NAA50, LAPTM4B, H2BC21, QKI, SRRT, TANK, PRR12, ATXN7L3, MAP3K21, COBLL1, WSB1, DHX15, EEA1, AKT3, MMP3, NSD1, TROAP, BBS7, REEP4, PIEZO1, MCFD2, IRS4, HSPBAP1, DUT, PIAS4, SUCO, L2HGDH, RNF144B, ZFAND6, TFAP2A, DIPK1A, DCP2, JUN, SLC16A14, PTGS2, NCAPH, AEBP2, SLC7A2, EPM2AIP1, NR1D2, PNISR, G3BP1, MSN, NCOR2, SLC12A2, NR3C1, ARAP2, CHEK1, ELK4, CDC14A, PIP4P1, ASPM, ZBTB41, REEP3, MIGA1, NOLC1, AOX1, SLC1A1, ABL2, CDC20, HIC2, SPART, HSP90AA1, RC3H2, HIVEP1, DLAT, CTNNB1, RAB40B, SHANK2, SLMAP, CDC42EP1, HECTD1, ZBTB34, CHD1, MTOR, ATP5F1B, FSCN1, CREB3L2, SRSF10, MTMR2, PATL1, NACC1, C11orf24, PRIM1, DDX54, FNDC3B, NHSL1, GPC4, EDEM3, CCND1, SLC71A2, SLC25A32, ITGB1, PPARG, CENPI, USP3, ZNF664, NPTN, GEN1, CTR9, RNF26, KIF20B, GPR155, LATS2, KMT2A, RAB21, PSEN1, PNP, NISCH, XPO4, MLLT6, NIPBL, ICMT, ZFP1, RBX1, RLIM, ACOT8, KIF1B, USP47, SOX9, NIPA1, MAP1B, MON2, ZDHHC24, TMEM88, RBL1, TRIQK, SPAG9, AFDN, SKP2, CUL5, LDAF1, UBE2G1, MAPK9, PIK3C2B, LARP4, TMEM100, HMGCS1, HMGA2, SLITRK4, CDC123, MSH2, CBX2, PTPRJ, SGMS2, COPS8, EYA1, HSD17B8, LIG4, IRF4, CDC27, DNAJB4, APEX1, TRIO, ZBTB7B, SMARCA5, ABHD10, RHOBTB3, NBN, NTRK2, ENPP2, SOCS5, ACSL1, DHX33, CANX, SELENOI, E2F5, ATP2C1, FAS, SRRM2, PTPRN2, FLNB, BARD1, BLOC1S2, OTULIN, TLK1, UBE2Z, NUAK2, PANX1, CLK1, CLSPN, VAPB, GFPT1, IFRD1, BLTP1, LRATD2, DR1, RIC8B, SEC24A, PPP1R12A, MEX3A, ATP8B2, AXL, PLEC, ZC3H15, PSRC1, PHC3, TFAP4, ID1, BCL11B, TRIM8, KIF21A, SFPQ, CBFB, WDR76, MARCHF7, HDGFL3, AGO3, DYNLL2, RAD54B, WDR3, ZNF284, PRNP, GDE1, SENP6, TPM1, COCH, SZRD1, CLN6, DTNA, USP46, WDFY3, SECISBP2L, DSN1, CD164, EIF3M, LBR, FAM171B, HNRNPDL, SPTBN1, ASAH1, BAG5, SLC39A9, CLASP2, ID2, APP, SERINC1, DCUN1D4, TNS3, CHD9, NRG4, PTX3, NTRK3, TFG, TPM4, ATN1, SLC29A2, S100A16, ARFGEF1, IER2, GSKIP, FUBP1, C5orf46, DIAPH1, ZMYND11, TMED10, XPO7, KLC1, SLC20A2, SQSTM1, DHCR24, CAMSAP2, SACS, CLCN3, ELOVL5, CDS2, PROSER3, ADGRL2, AP1S2, SEC24D, BZW2, RAPGEF6, RRM2, ARHGAP11A, TBC1D9, CDK2AP1, UGCG, TRIP13, ACVR2B, SLC3A2, ANKRD50, KLHL15, LYPD1, RPA1, HIBADH, KIF14, SPRTN, EFCAB14, H4C3, PPP6C, AP3M1, NACA, PHIP, PUM2, TMEM161B, KIDINS220, DYNLT1, PLEKHA1, ORC4, JMJD1C, SCOC, COQ3, FAM110C, MPRIP, ITM2C, IST1, DCUN1D1, SMC3, IL6ST, TSC1, MIB1, DYRK2, ZCCHC12, ARF6, ARID5B, TERF2IP, RANBP9, TSC22D1, DUSP14, MSRB3, ZNF618, ATP6V0E1, KPNA2, PPP2R5D, CEP43, MT-CO2, EP300, FAT4, ATP6V1G1, BCL9, FHL3, VEGFA, POLA2, NUP205, RAP2C, RHOT1, HLA-DRB1, PDCD6IP, HNRNPU, NHLRC3, PDCD4, IGFBP5, RPA2, MED13, SLC5A3, CLDN4, FBN2, USP25, SAP30, CUL3, GPAT4, NUDT3, GSK3B, SLC39A10, RPS6KA3, GNAI1, PSMB5, USP15, MOB1B, IL11, KCNJ2, SMAD7, ZBTB6, ZDHHC23, KRIT1, PAQR7, ANKRD40, IQGAP3, ACVR2A, PLCE1, G3BP2, GATA3, BIRC5, DCAF17, TOP1, IL7, IL20RB, KLHL28, CNN3, FBXO3, GUCY1A2, DCAF12, SLC75A1, SREK1IP1, FOSL2, ARHGEF12, RAB14, ZNF704, CLK4, UGT8, CHMP3, HSPA1A, SOD2, TRIM6, AMFR, CCDC47, JADE1, MYEOV, RAPH1, SS18, TENT4B, ZNF267, RANBP6, DDOST, TSLIG3A, TJP2, MAT2B, PCSK9, DHFR, SETD2, KLF7, RIC1, MAPK14, EPHA5, OTUD4, ENTPD5, DST, MAGEF1, SLC1A4, NOB1, FRK, MIF4GD, SYNRG, STAM2, ZNF766, KIAA1586, CREBZF, SYPL1, SDC2, XPO1, ANKRD11, FBXL19, DCAF13, LRRC58, ELL2, SESN3, NT5C3A, BTBD3, GLCCI1, TTK, DSP, MYB, ZNF585A, MT-ND3, RIMKLA, TPD52, PWWP2A, VEGFC, ZC3H7B, PRKAB1, KCNN4, TENT5A, TXNDC16, MCM3, SYDE1, PRKACB, CRYBG3, FNBP1, MOB3C, CD163L1, RRM1, KIF23, SNAI2, MEIS1, PPIG, STAMBPL1, LSM14B, PYGB, DNAJC15, POLQ, CEP170B, MED6, CDC42SE2, MIS18BP1, CNPY3, CENPE, SLC71A1, H4C2, NUF2, EXOC8, FZD1, EGR1, SPIN3, TNRC6B, FBXW2, PGM2L1, CDK12, CTTNBP2, CYLD, LOXL1, IL6, GPD2, SRD5A1, CDK6, TARBP2, EFEMP2, HDAC2, TTF2, HAUS3, CRK, TSN, PLAG1, NECTIN1, B2M, SQLE, PPP1R27, PCBP1, RAB3D, MED17, APLP2, MBTD1, UBTF, SERPINE1, NSD2, TNKS, DTL, ST3GAL1, ANKRD52

Column: Table_1.xlsx-S4_CL-Target
Caption: miRNAs were converted to their human homologs for gene set enrichment and targeting analysis (**Supplementary Table S1**)  Click here for additional data file
Genes (1327): PAGR1, MDM2, ERBIN, PRPF40A, E2F2, MACC1, PSMD14, PHF8, B4GALT1, HMGCR, CSNK1A1, CDK1, BCL11B, MTR, LIFR, CCNT2, TK1, TMEM181, MAX, H2BC4, SENP1, YKT6, PUS1, ZNF512B, ANKRD52, RPN2, SLC39A9, CRTAP, ALDH4A1, MTPN, PARP1, EIF4EBP2, CEP128, FASN, DUSP5, MTHFD2, DYNC1LI2, TNRC6A, IST1, CNOT6, MBTPS1, APC, MTCL2, KMT5C, EPG5, SIN3A, PRKD3, PIP4K2B, ETV3, AGO2, CDT1, PPP1CC, HSP90AA1, RHOV, BCOR, PREP, SRRM2, DROSHA, NUCKS1, ARID3A, CKS1B, C3orf38, OTULIN, CPM, FEN1, FANCG, G3BP1, INSR, COX10, H2AZ2, NSD2, SUPT6H, KIF3A, H2BC17, GPN1, NCKAP1, IRS4, LARP1, APBB2, N4BP1, PRRC2A, PKM, GMPS, NAP1L1, LMBR1L, MOCS3, RORA, PEBP1, FARP2, INVS, TRAF3, AKAP11, SOX4, ANKFY1, RPS6KA5, KCNA2, GSPT1, HIPK2, SETD2, WRN, RAVER2, PLEKHA5, ATP6V1C1, RAB11A, ATP6V0E1, ZMAT3, THRAP3, DYNC2H1, TET2, VEZF1, KIF5C, HBP1, STAM, CNOT1, ORMDL3, WAC, PHGDH, CTNNB1, MASTL, DCAF7, KLHL15, DDX18, IL6ST, NFATC2IP, TMEM167A, CENPI, ZBTB34, RAPGEF5, ATP2B1, MID1, PTPN4, KIF14, ZWINT, ADD1, NEGR1, MECP2, ABHD17B, EIF2S3, ZNF146, FRYL, ZNF562, CELSR2, RANGAP1, BTG2, SNRK, TSPYL1, PPP2R5C, APLN, CHD9, CTNNA1, STRN, PPP1R14C, NPM1, MAP3K21, SP3, BRD1, IGFBP2, SLC9A6, MSL1, PIK3R1, BMP2, PURA, SPRED1, PRRG4, C1D, OGT, RNF38, UBR2, FGFR1, GNG12, TCF4, ZNF703, RNF44, PARP2, NUFIP2, DDX39A, KDM5C, SYNE1, NSD1, NF2, RARS1, POMK, ELL, AXIN1, NOP10, CCDC117, MFAP3, RUFY3, REST, ZNF385A, CLDN5, HNRNPA0, NEK2, PPP6R3, EPDR1, KMT2A, TRAF7, MOB1A, RFK, TACC1, UBA6, SUV39H1, BCL2L13, H2AX, RAB11FIP2, MYH9, CD200, ATP5F1B, MAP4, RPS3A, GPSM2, TGIF2, DUS1L, SYVN1, NNT, TRIM65, PEAK1, DELE1, TTLL5, DUSP6, FADD, PXN, PCDH9, SUGT1, HNRNPH3, STIL, BIRC6, PWWP2A, MATCAP2, LFNG, CTSD, NRAS, ARRDC3, DCPH1, PSMD3, TUBB, CD81, HIPK3, VDR, SAMD4A, DCP1A, TRIP12, ARMC8, H1-4, RBBP6, SRF, PKD1, TMT1A, SREK1, SLK, SON, RAB4A, TMBIM6, MACF1, DDAH1, SRSF1, KIF21A, CNOT11, MIEF1, RPA2, AKT1S1, RAB3IP, HECTD1, PABIR2, TBC1D9B, ZMYND8, NFE2L1, TP53I11, PPM1K, PDE4DIP, ZNF768, KCNJ6, ADIPOR2, ADRM1, SSH2, NACC1, CNNM4, PLOD2, ENPP5, ITGB3, NSG1, TUSC3, XPO1, EHD1, E2F3, SKA3, HMOX1, ID2, TIMM23, DTL, ZFP36L2, PTGES3, HSP90AB1, CFL1, H2BC9, PLXNA1, GPR180, ECSCR, POGK, PSAT1, GALNT3, MMP9, RPL8, CSRNP2, GTF3C2, TM4SF1, IMP4, NHSL3, GDE1, APP, ETF1, SUZ12, NIPBL, FIGN, PPIP5K2, ARL10, PPIG, GSK3B, CDCA5, DEPDC1B, EEF2, PCLO, TMEM63A, BRWD1, ALDH2, TET3, DST, NPTX1, RNF213, MAP3K9, KNTC1, DACT2, NCAPG2, EEF1D, EIF4G1, STOX2, TNRC6C, EIF5, DNER, EIF1AD, PCDH10, FAM168B, ASAP2, PHF10, PPP1CB, PRKAG1, SLC71A2, GLTP, ADCY6, MLLT10, KLHL9, ZSWIM4, MCU, EIF3K, SKIDA1, DPM2, THRA, PHF13, MARCKS, LNPK, RB1CC1, TRIM71, USP42, FOXM1, NCOA2, SH2B1, DUSP4, SLC5A3, SLC27A1, HTT, CEP97, YIPF5, MIER3, DNAJC8, TENT2, TAGLN2, GET4, ZC3H12C, PLA2G12A, GINS1, MDN1, SOCS6, TFRC, LRP5, TGOLN2, MAPK6, NAA60, MAPK1, ACAD9, MXD1, KIF23, ATP6V1B2, ORC6, CNOT8, HNRNPLL, PTP4A1, SZRD1, VCAN, DDIAS, MARCKSL1, LCLAT1, BCAT1, EXT2, SLC7A1, AURKB, MARCHF7, KCTD15, GNAQ, ATF7IP, PHC2, RMI1, ARL5B, PSD3, CENPK, YWHAG, RBM33, AHNAK, DYNLL2, AFDN, IGF2, PRDM4, BTBD3, TCEAL8, MED13, COPZ1, PDS5A, CASP3, GLRX, SLC25A12, CLIC4, FRMD6, BMPR2, AKIRIN1, UBQLN1, ST8SIA3, HELLS, TRAPPC1, BAZ2A, PDS5B, COX7A2L, GCSAM, COPA, RAN, SPOP, MLEC, DSG2, CDCA8, UBE2D3, FBN1, KLHL18, GUCY1A2, ARID3B, ZNF292, SERPINE1, NKIRAS2, SFT2D2, PRSS23, CORO1C, CNNM2, CHD1, GPI, SMURF2, TTL, HERC3, TSC22D2, LRCH2, H3-3B, YAP1, TIAM1, ACSL6, VPS36, NDST1, TSR1, LDOC1, AP1B1, DHX15, NCOR2, ZNF580, SIRAL2, CLTC, ZNF12, MTUS1, TNK2, RNPS1, HACL2, CAND1, RPS24, OSBPL1A, ATP13A3, EPHA7, LNPEP, EEIG1, MPRIP, WDR43, H2BC18, HNRNPU, TMEM138, AEN, SELENOI, NTRK2, NOL4L, TMCC1, XYLT2, INSIG1, NT5C2, UBE3C, ID1, CTDSP1, RXRA, SOX11, PIP4K2C, NOVA1, SEC61A1, SFPQ, ANKRD44, ADNP, RFWD3, CCNF, KLF4, SEPTIN8, ECHS1, PTBP1, RPE, CDK19, ALOX5, SSU72, ITPR1, TSC22D3, URM1, APOLD1, SORL1, FZD6, YIPF4, TUBB4B, ACSL3, MKNK2, APLP2, CARM1, B4GALT3, GPAM, ABL1, CEP55, ZNF121, DIAPH1, CPEB4, ZNF92, TRAK2, DYNC1H1, PTPN14, CHD7, POU2F1, PLEKHA1, HJURP, FBXO34, UBR4, VCPIP1, ARCN1, CD2AP, PIK3C2B, SLC71A1, ARF1, SLC38A2, SPIN1, TAOK1, USF3, EXTL3, SLC39A10, KIAA0930, CDK16, SIM2, NCK2, ZNF460, SOD2, EIF4G2, CUL1, BCLAF1, CDKN1A, RSBN1, RNF19A, MARS1, YLPM1, PHACTR2, CARHSP1, STARD7, TMEM245, TUBGCP3, PIM3, AMD1, UBN2, DHFR, HIPK1, TMF1, PDK1, HMGA2, RNF167, CHD5, PRR14L, PPP1CA, GFM1, CAPN7, NECTIN3, ARHGAP32, ATXN2L, JPT2, NRP1, MAFG, LRIG1, LGR5, TLNRD1, C5orf15, LTA4H, EGFR, TRRAP, HEATR5B, ZMYND11, LRATD2, ZBTB18, VCL, KDELR2, SPC25, RAP2A, AP3D1, LCOR, KDM5B, PRMT2IP, IKZF3, PLXND1, VPS4B, TP53, ZCCHC14, GGA3, TM9SF3, TOMM20, SEMA6D, RNF103, ANPEP, NR6A1, GPR157, TIMP3, IGF1R, ATP2A2, GATAD2A, SLC61A1, RRM2, ELOVL7, EHMT1, EFTUD2, TASOR, ZNF226, ARHGAP5, ELOB, DYRK2, H2AC18, STK38, AP3M2, LUC7L3, SNX17, MYBL1, CDK13, FAM222B, SPHK1, CHAC1, MSL2, AGO3, ANP32E, GIGYF1, EIF3F, VDAC3, TP53INP1, ITPRIPL2, SLC7A5, BIRC5, ABL2, COG8, SLC35A4, PIGW, ASPM, AKT2, MATR3, CD59, IGF2R, KLHL28, MCTP1, BMPR1B, RHOBTB1, WEE1, PEX13, REL, GOT2, TMEM201, PPP4C, UBE2W, EN2, STARD13, NBEAL2, SH3PXD2A, ASPH, GAN, WDFY2, ARID2, DSC3, LDLR, RPL15, DDI2, ATP5MC3, LRRC8A, CALU, LENG8, HNRNPM, PLEC, KMT2B, LIN28A, CHD3, KIF5B, GAB2, SLC6A8, PPM1A, PCDH7, KHSRP, FUS, NDC80, KIF2C, PLEKHH1, CREB5, WDR26, LOXL2, LASP1, CDH5, PTEN, YY1, MRTFB, NUP155, WDR1, ZBTB37, NUCLEOLIN, MYLIP, PPIF, SLC1A4, SLC30A1, SBNO1, NR1D2, PPP2CA, MAP1B, KCTD12, GNB2, BRIP1, ARID5B, TM9SF4, POLR1B, BLOC1S6, WDR11, ARHGDIA, SEPTIN11, FKBP5, NOL8, ONECUT2, LMX1B, PCDH19, ZNF260, ZRANB2, NFATC3, IGF2BP1, CD151, KIF15, FAM110C, ENO1, MBTD1, PDCD10, FLNA, SDE2, ATXN10, SIPA1L1, ANKRD50, ZIC5, KIF18A, ATXN7L3B, PICALM, TNFAIP3, MON1B, EDEM3, COX14, VPS37B, SMAD5, SLC7A2, EFEMP2, ADAR, PDE3B, MOAP1, C6orf120, BACH1, SEC24C, UBE2I, TMEM101, EEF1A1, RPL35A, PEA15, FANCA, BTBD1, PBX1, KCTD10, POU3F2, POLL, DDX17, ESCO2, CCND1, STAT3, YWHAQ, SMIM13, LEPROT, DEF8, CCNE1, SPDL1, MIDN, CNTNAP2, CTNND1, PNMA2, SACS, MFN2, LATS1, CAPZA2, CCDC50, SMARCC1, HNRNPA2B1, ZFHX3, TNRC18, PLAGL2, HYCC2, H3C7, ATP5F1A, RNMT, FNDC3B, IRF4, PAFAH1B1, TNPO1, PRKCSH, ALG10, CAPN15, MTMR2, PCTP, CRKL, NEIL3, AURKA, GHITM, AREL1, GALNT1, MGA, MUC16, IFNLR1, SLITRK5, FBXW7, WDR6, VPS13C, AFF4, AGO1, CEMIP2, FBXO45, SMAD2, C11orf58, CHPF2, ADAMTS5, KPNB1, ACLY, DECR1, NR4A1, CDH11, TNPO3, NDC1, RCAN1, TOMM34, NFAT5, EGR1, FAM120A, PRKAA1, PLEKHB2, PHC3, FBXL19, ITM2C, SEL1L, SARAF, YWHAB, EPS15, VPS13D, MEPCE, NDOR1, H1-5, RANBP2, TGFBR2, BRCA2, FERMT2, ZNF805, QSOX2, HTATIP2, ABI2, ZNF792, CCNJ, ZSWIM6, PMAIP1, SNRPB, KCTD21, FDFT1, NAB1, HEG1, ZNF507, PLPP3, FAM89A, SLC26A2, KLF9, GOLGA8B, CAMKK2, NQO1, TBC1D12, ANKRD12, KAT7, ZBTB20, NUP37, KIF1B, NRARP, ATAD1, ZFAND6, PRPF8, BEX3, NIN, OLFM3, PNISR, PRR11, MCM4, FCHO2, PTOV1, DLC1, H1-2, SPG21, STX3, GFOD2, RIMKLA, PLAGL1, EIF2S2, SPTAN1, EDIL3, FZD4, HUWE1, TNPO2, HNRNPH1, POLQ, TGFB1, ZNF711, FBXL3, TGFBR3, AMOTL1, KIF11, PLEKHA8, CHD4, NCAM1, ENSA, CYFIP1, HOMER2, ZNF627, TMTC3, SCAMP3, QSER1, CAPRIN1, HNRNPUL1, NOP9, CDC50A, HYCC1, TXLNA, MAPK14, ATP6V1G1, EZH2, FNDC3A, GTF2H4, NR2F6, PROSER1, MYOF, KIF1A, MAP3K2, CCDC59, NFE2L2, ABT1, KDM2A, ARL4C, SEMA4C, PPM1H, IFFO2, CDC25A, SMAD7, TMEM218, UGT8, SEMA7A, LAPTM4A, CCNT1, KCTD16, SP1, KLF5, MMS22L, PHF12, E2F7, MMD, GTF3C5, NBR1, TNRC6B, BCL2, GOLPH3L, BLTP2, IGSF3, SLC7A6, PRNP, SUCO, GATAD2B, DICER1, APPBP2, CDCA4, H4C4, KCTD20, SCD, PTTG1, NUMA1, DLG1, PLD3, DCAF12, ZYG11B, TRIP13, RBM12B, KDELR1, CLN6, SH3D19, KMT2D, MICU1, SIGMAR1, NUP58, STRN4, EZR, MAZ, TEAD1, OPRL1, ZFP36L1, TOPBP1, MCFD2, HOXB7, PTGFRN, RNF144B, CAV1, MED14, HNRNPUL2, RC3H2, RGS4, LHFPL2, ACVR2B, CASC3, MAPKAP1, JMJD1C, CDKN1B, CDK12, EMC1, KNSTRN, UNKL, MBOAT2, FOSL2, IQGAP3, BLTP1, GNB1, RUNX1, ZNF85, QRICH1, THBS1, CTPS1, PEG10, YTHDF3, IKZF2, CBX5, SGO1, OTUD4, NCOA3, EMC7, ATXN1, MBNL1, COL18A1, MKI67, MFHAS1, METRNL, CREB3L2, DHX57, OCRL, PTPRD, TNFRSF10B, SLC38A1, MYO10, ZNF8, CASP6, ZNF530, TULP4, HNRNPF, HIVEP2, PLAG1, ATR, LITAF, ERCC6L, DMWD, GPRC5A, HOXA13, DHX33, REV3L, UBAP2L, SMARCA1, MTDH, TRPS1, PPP1R12A, HERPUD1, ACTR3, ARID1A, CAPN1, LYPLA2, LANCL1, SLC8A1, RTL10, RPP14, ARHGEF12, ARL6IP1, UNG, UGCG, SFXN2, EDN1, RAB3C, UNK, UCP2, B3GNT5, SERTAD2, DENND11, MTNAP1, TMEM97, NELFCD, EPHA4, ZBTB39, GALNT7, KPNA6, ZFHX4, UNC119B, WASF2, NPEPPS, SESN2, KLF3, NAA50, FBXO46, CHD8, ZNF639, PEDS1-UBE2V1, STOM, AMOT, RNF31, CRK, ACTG1, BAZ2B, LARP4, H2AC6, SAMD10, SLC20A1, ZNF148, LMNB1, MRPL12, CREBRF, CEP78, TUBA1C, BCL9, TSPAN14, NIBAN2, PAFAH1B2, QPCTL, NOTCH2, GIGYF2, SPEN, UBAP1, TOB2, CCDC34, C5orf34, SLC11A2, CENPE, SYNRG, NUS1, ZNF543, TUBA1B, FAT4, MCCC2, UBR5, TOB1, SRSF11, CSDE1, EIF4EBP1, CITED2, FZD5, DCP2, CDC25C, HIF1AN, FMNL3, PLK1, UHMK1, LPCAT1, RBMXL1, DENND2C, WSB1, PRKAR1A, LRRC58, STAU2, UBE4A, RTL8C, TTK, CSNK2A1, CPEB3, GCC2, PDE4D, TPM3, ZNF267, SHISA5, GORASP2, TGFBR1, ST13, HINT1, CDK6, LIN7C, PALM2AKAP2, SHOC2, PILRB, DEDD, ADAMTS1, IGFBP3, PABPN1, HNRNPD, ZNF281, DPYSL2, INTS14, CLDN12, SCRIB, CDC27, IFI30, YOD1, AMOTL2, SMARCA4, MAP1S, RTN4, SF3B3, AARS1, GRIN2B, PRPF19, NLN, ARF6, ITSN2, THRB, HACD3, GEN1, FBXO43, PTAR1, LBR, BRD4, TRIB1, TOP2A, CIRBP, RAPGEF2, LMNB2, TACC2, DDX6, SPTY2D1, EMP1, H2AC4, ERG28, RAB22A, ARHGAP12, FAM217B, SEC24A, CREBBP, NCAPD2, SERINC3, FLCN, LRPPRC, FAT1, ZNF367, TPX2, LTAP1, ZC3H11A, WDR89, RREB1, CKS2, SACK1D, SGPP2, FOS, SMG1, FBXL20, DNAJC12, NFIL3, MTMR12, LONRF2, UBE2K, IL6R, CYRIB, GLS, BBX, CENPF, MTMR4, STX16, LIN28B, GPAT4, ETNK1, PHF20, STC2, SORT1, DHX9, CDIP1, WNT3A, ADAM10, DLGAP5, CLCN3, DDX3X, PNKD, RNF152, HMGA1, PRDM1, CTR9, QKI, HOXA3, MDM4, RGMB, CIC, MMP16, DCLK1, KIF18B, TLE4, FZD9, SPTBN1, TPR, ODC1

Column: Table_1.xlsx-S5_CH_Testis-Target
Caption: miRNAs were converted to their human homologs for gene set enrichment and targeting analysis (**Supplementary Table S1**)  Click here for additional data file
Genes (255): STAM2, PYGB, ZNF711, AMMECR1L, CDKN3, GALNT2, WSB1, ELK3, RAB15, BIRC5, EFEMP2, DNAJB9, KLF3, FSCN1, MFAP4, SOX4, ERMP1, ITM2C, UCHL3, DVL1, TSC1, AGGF1, ETS1, DNAJA1, ABCC3, RAB30, SPRTN, FAT4, TAGLN, CD46, TMEM100, BAZ1A, PDGFA, GAS1, SLC44A1, AXL, SLC39A10, KIF5C, SYNRG, SAMD8, BZW1, SAP30, EMC7, ENAH, DDX24, NEK1, MIB1, GRB10, NUP205, IQGAP1, CAAP1, PDCD4, PPTC7, OTULIN, ACOT8, DGCR2, KCTD12, ATP10D, HSPB8, VAPA, TMTC3, RPRD1A, CDC42EP1, KLHDC10, NIN, SDC2, ZNRF2, DDHD2, TNRC6B, ARL2BP, BAG4, CCT4, LIG4, ADGRL2, HMGCR, RHOA, TRIM2, DCAF7, NIPA1, IER2, DHX33, TOR1B, NTN4, SQLE, S100A16, CREB3L2, CKAP2L, UBE2N, ATP8B2, MAPK14, ZC3H15, MIGA1, NPTN, CACNB2, LDAF1, BTAF1, SLC30A5, REEP4, PAQR6, ATP2B1, TAF13, CLASP2, BIRC3, PNISR, NOL9, AUP1, DDOST, MFNG, LONRF2, THBS1, CENPI, MSH2, TTK, ORC1, SRSF1, DSG2, BBOF1, CHML, POLR3D, TP53INP1, SPTLC2, SYDE1, MLLT6, FNDC3B, PSME4, FZD1, ZEB1, FBLN5, EIF4A2, TRIO, AGO1, KIF15, PPP2R5D, SERTAD4, HBP1, MAST4, PRICKLE2, SDE2, PCGF5, LMO4, ZC3H7B, DST, NUAK1, PDE7A, NUDT3, DHX15, IL6, VOPP1, CBX6, CDC14A, CTNNB1, HAUS6, PHF19, BAG5, PLCE1, ICMT, ZNHIT3, COPB2, RANBP9, CLIP4, PIM3, GIGYF1, AFAP1L1, LBR, INIP, FNDC3A, SKA1, FAM171B, SPAG9, TNKS, CEP350, REXO5, IL15, STAG1, SETX, TSPAN13, SACM1L, OSCP1, HELLS, USP15, BRD3, SEC62, MON2, LTBP3, PNMA1, ID2, CLIP2, KIF14, DUSP14, EPHA5, SSX2IP, CUL3, PRKAB1, PIP4K2B, TBL1XR1, COCH, PATL1, CPSF6, REPIN1, SELENOI, TRIM37, SMC3, TTF2, SUCO, RTN4, BCL2L11, GPR155, IRS4, VPS50, SLC37A3, NDC1, FBXW7, CPNE8, SEC23A, KLF7, RASA1, RNMT, COL12A1, NFIB, EIF4E, PDHX, TIMM17A, CDC7, AGFG1, MAP2K1, OSBPL8, PDE2A, CEBPG, PCDH9, ENTPD4, EDEM3, CDK2AP1, ASAH1, EFNB2, CTDSPL, MPRIP, CDC50A, CNPY3, DLC1, STEEP1, MEIS1, MCFD2, PPP6C, ITGB1, NDST1, ADAM10, ITGA3, ERLIN2, PCDH7, AGO3, USP1, CCDC47, AMD1, TEP1, PRELID3B
